Paper: PMC2988725
Gene lists read by software from the paper's tables and supplementary files (Rummagene). Names were converted to human gene symbols, whatever the organism studied; row order is not kept.

Column: 1465-9921-11-147-S1.XLS-Additional_File_1-HGNC_Gene_Symbol
Caption: our analysis, the fold change of gene expression levels in response to either the pdmH**1**  Additional file 1Summary of gene expression in response to influenza A virus infection. Fold change of gene expression in response to pdmH1N1 and seasonal H1N1 at 8 h post-infection time in human type I-like alveolar epithelial cells that showed significant difference (p < 0.05, with Benjamini-Hochberg multiple testing correction and fold change ≥ 1.5) in expression level compared to mock infected cells were shown. The "-" and no sign before the number indicates the down- and up-regulation of the gene respectively in influenza A infected cells compared to mock. HGNC Gene Symbol is HUGO Gene Nomenclature Committee approved gene symbol. *Ratio [pdmH1N1]/[seasonal H1N1] indicates the fold change of gene expression in response to pdmH1N1 compared to seasonal H1N1 infection at 8 h post-infection time  Click here for file
Genes (78): ARL4D BATF2 BMPR1A BRI3BP CCL5 CLPX COX18 CSTF1 DDIT4 DUSP18 FASN FITM2 GAGE13 GAPVD1 GCN1 HES1 HMGXB4 IFI6 IFIT1 IFIT1B IFIT2 IFIT3 IFNL1 IFNL2 IFNL3 IRF1 IRF9 ISG15 KBTBD7 KLHL27 LIMD1 LRIG2 LRPPRC LTN1 LYRM7 MAGT1 METTL16 MRPL30 MX1 NUP155 NUP43 PAICS PAX9 PEX13 PLAGL2 PLK2 POC5 POLH PPP1R3C PRMT6 RAB2B RBM7 RIF1 S100A3 SESN1 SHPRH SLC15A3 SLC25A15 SLC25A28 SLC35E1 TADA1 TCEANC2 TIGAR TIGD2 TMEM41A TRIM21 UGGT1 USP18 XPNPEP3 ZBTB3 ZNF175 ZNF383 ZNF436 ZNF587 ZNF625 ZNF780A ZNF8 ZSWIM1
